Gene lists read by software from the paper's tables and supplementary files (Rummagene). Names were converted to human gene symbols, whatever the organism studied; row order is not kept.

Genes (926): A2ML1, A4GALT, AADAC, ABCA12, ABCA13, ABCC5, ABTB3, ACKR3, ACP7, ACVR1C, ADAM23, ADAMTS17, ADAMTS20, ADAMTSL5, ADCY10, ADCY2, ADGRF4, ADGRL3, ADH7, ADM, ADORA2B, ADRA2C, AHNAK2, AJAP1, AJUBA, ALDH1A1, ALDH3B2, ALDH4A1, ALG3, ALKBH3, ALOX12, ALOX12B, ALOXE3, AMOTL1, AMTN, ANKK1, ANKRD2, ANKRD35, ANXA1, ANXA2, ANXA8, ANXA8L1, AP2M1, AP3B2, APOBEC3A, APOBEC3C, APOL1, AQP10, ARHGAP23, ARHGEF37, ARHGEF4, ARK2C, ARL4D, ARPC2, ARRDC4, ARTN, ASB2, ASIC1, ASPG, ASPRV1, ATP12A, ATP13A5, ATP1B3, AXDND1, B3GALT5, B4GALT4, BAALC, BARX2, BBOX1, BCHE, BCL11A, BCL11B, BCL2L10, BDKRB1, BICD2, BLCAP, BMP7, BNC1, BNIPL, BTG1, C1QTNF12, C1orf21, C1orf74, C22orf23, C22orf31, C2orf66, C6orf15, CA12, CA2, CA9, CACNA2D3, CALB1, CALB2, CALML3, CALML5, CAPN14, CAPNS2, CARD18, CAV2, CBLC, CBY2, CCDC177, CCDC190, CCL20, CCL26, CCNA1, CD109, CD177, CD44, CD58, CD82, CD9, CDH13, CDH16, CDH26, CDH3, CDH8, CDHR1, CDKN1A, CDX1, CEBPA, CEL, CELSR2, CERS3, CFAP251, CHODL, CHP2, CHRM3, CHRNB4, CHST1, CHST2, CHST3, CHST7, CIMAP1C, CIMAP2, CITED4, CKMT1A, CKMT1B, CLCA2, CLCA4, CLDN1, CLDN16, CLEC2L, CLMB, CLSTN1, CLTB, CNFN, CNTFR, CNTN1, CNTN5, CNTNAP2, CNTNAP3, COL17A1, COL4A5, COL4A6, COL7A1, COPZ2, CORO6, COX6B2, COXFA4L2, CPA4, CPA6, CRCT1, CREG2, CROT, CRYAB, CRYBB3, CRYBG1, CRYBG2, CSF3, CSRP2, CSTA, CSTB, CTTNBP2, CX3CL1, CXCL1, CXCL14, CXCL3, CXCL6, CYB5R2, CYP11A1, CYP26A1, CYP2C18, CYP2S1, CYP2W1, CYP4F12, CYP4F22, CYSRT1, DACT2, DAPL1, DDB2, DDIT4, DEFB1, DEFB126, DEFB4A, DENND2C, DGKA, DHRS3, DHRS9, DIPK1C, DIPK2A, DKK4, DLK2, DLL1, DLX5, DLX6, DMKN, DMRT2, DMRT3, DNAH17, DNAJB1, DNAJB5, DNASE1L3, DOC2B, DQX1, DRC11, DSC1, DSC2, DSC3, DSG1, DSG3, DST, DUOX1, DUOX2, DUOXA1, DUOXA2, DUSP7, DUSP9, DVL3, DYNLT3, EDAR, EDARADD, EDDM13, EDN2, EFNB1, EFNB2, EFS, EGFL6, EGFR, EMILIN3, EMP1, EMX1, EN1, EN2, ENDOU, ENTPD3, EPGN, EPHA1, EPHA2, EPHB3, EPHB6, ETHE1, ETS2, EXT1, EYA2, F2RL1, F2RL2, FAABTP, FABP5, FADS6, FAM110C, FAM131C, FAM181B, FAM43A, FAM89A, FANCE, FAT2, FBN2, FBXO17, FBXO27, FDXR, FER1L6, FERMT1, FETUB, FEZ1, FGFBP1, FGFBP2, FGFR2, FGFR3, FJX1, FMO4, FOLH1, FOSL1, FOSL2, FOXD1, FOXE1, FOXF2, FOXL2, FOXN1, FOXQ1, FRMD6, FRRS1, FSCN1, FST, FXYD3, FZD10, FZD6, FZD7, GABRE, GABRP, GABRQ, GABRR1, GADD45A, GAP43, GARIN1B, GAS2L1, GAST, GBP6, GCGR, GCSAM, GDA, GDNF, GDPD2, GFOD1, GGT6, GHR, GJA1, GJA3, GJB2, GJB3, GJB4, GJB5, GJB6, GJB7, GLI1, GLI2, GLI3, GLTP, GLYATL2, GM2A, GNA15, GNAI1, GNGT1, GPC1, GPC3, GPNMB, GPR15LG, GPR87, GPRC5D, GRHL3, GSDMC, GSDME, GSTA1, GSTA4, GSTM2, GSTM3, GSTM4, HAP1, HAS3, HBEGF, HCAR2, HCAR3, HEPHL1, HES1, HES2, HES5, HEY1, HEY2, HOMER2, HOMEZ, HOXA13, HOXA7, HOXC13, HOXD10, HOXD11, HOXD9, HR, HRAS, HS3ST3A1, HS3ST6, HS6ST1, HSD17B1, HSPA2, HSPB1, HSPB3, HTR7, ID1, IFFO2, IFI16, IFI27L2, IGFBP2, IGFBP3, IGFL1, IGFL3, IGFL4, IGSF11, IGSF3, IL1A, IL1RAP, IL1RN, IL20, IL20RA, IL20RB, IL24, IL36G, IL36RN, IL40, INKA1, INKA2, INO80C, INPP1, INSYN1, IQCJ-SCHIP1, IRF6, IRX4, IRX6, ITGA2, ITGA6, ITGB4, ITGB8, ITPRIP, IVL, JAG1, JUP, KAZN, KCNG1, KCNJ16, KCNK6, KCNK7, KCTD1, KCTD11, KCTD15, KIAA0930, KIAA1549L, KIZ, KLC3, KLF4, KLF5, KLHL13, KLHL21, KLK10, KLK13, KLK5, KLK6, KLK7, KLK8, KLRF2, KLRG2, KREMEN1, KRT1, KRT10, KRT13, KRT14, KRT15, KRT16, KRT17, KRT19, KRT23, KRT24, KRT3, KRT31, KRT32, KRT34, KRT4, KRT5, KRT6A, KRT6B, KRT6C, KRT75, KRT78, KRT79, KRT9, KRTAP4-1, KRTDAP, LAD1, LAMA1, LAMA3, LAMB3, LAMC2, LARP6, LAYN, LBHD2, LDAF1, LGALS7, LGALS7B, LGALS9B, LGALSL, LGI3, LGR5, LHFPL1, LHX5, LIMA1, LIMK2, LIPK, LMO4, LORICRIN, LOXL4, LPAR3, LPAR5, LPAR6, LPCAT2, LRATD1, LRRC38, LRRC4, LRRC8A, LTB4R, LURAP1, LUZP2, LY6D, LY6G6C, LYLDT1, LYPD2, LYPD3, LYPD6B, MAB21L3, MACROH2A2, MAF, MAGEA4, MAPK10, MAPK11, MAPKBP1, MARK1, MATN2, MBD2, MCC, MDFI, MDGA1, MEAK7, MEOX1, MICA, MICALL1, MMP10, MMP3, MN1, MOB3C, MPPED2, MPV17L, MPZL2, MRAP2, MROH2A, MSC, MT1X, MTSS1, MUCL1, MXD1, MXRA7, MYOM2, MYOM3, NAP1L2, NCCRP1, NCS1, NDRG1, NDRG2, NDRG4, NECTIN1, NECTIN4, NEFL, NELL1, NELL2, NFE2L2, NGB, NGFR, NHERF1, NHLH2, NIPAL1, NIPAL2, NIPAL4, NKAIN2, NKPD1, NLRP7, NMB, NMNAT3, NMUR2, NOS1, NOS2, NPAS1, NPAS2, NPBWR1, NPL, NPPC, NPR3, NPSR1, NPTXR, NR1D1, NRARP, NRCAM, NRG1, NRG4, NRN1, NSG1, NTF3, NTF4, NTMT2, NTN1, NTRK2, NTS, NUDT10, NUDT11, NXPH4, OAF, OCA2, OLFM1, OLFM2, OLFM4, OLFML2A, OR13A1, ORAI3, OSTF1, OVOL1, P2RY1, P2RY2, P3H2, PADI1, PADI3, PAK5, PARD6G, PCDH19, PCSK9, PDLIM1, PDLIM4, PEDS1, PENK, PERP, PF4V1, PGAP4, PGBD5, PGF, PGLYRP3, PGLYRP4, PGM2, PHF24, PHLDA1, PHLDB2, PHLDB3, PI3, PINLYP, PITX1, PKP1, PLA2G3, PLA2G4E, PLA2G4F, PLA2R1, PLCD3, PLCH2, PLD1, PLEKHG3, PLP2, PLTP, PNCK, PNLDC1, PNPLA1, POF1B, POMC, PORCN, POU3F1, PPM1J, PPP1R14C, PPP2R2B, PPP2R2C, PPP4R4, PRB3, PRDM11, PRICKLE3, PRIMA1, PRKX, PRNP, PRR5, PRRG4, PRRT4, PRRX2, PRSS12, PRSS27, PRXL2A, PSORS1C2, PTGFRN, PTHLH, PTN, PTPRZ1, PVALB, PYCARD, RAB38, RAB7B, RAET1E, RAET1G, RAET1L, RAG1, RAP2B, RAPGEFL1, RARG, RASSF9, RBP1, RDH12, RDH16, REEP4, RGMA, RGS6, RHCG, RHOV, RIN1, RIN2, RIPK4, RNASE7, RND3, RNF122, RNF152, RPL3L, RTL8B, RUNX3, RYR1, RYR3, S100A11, S100A12, S100A14, S100A16, S100A2, S100A3, S100A7, S100A8, S100A9, S1PR5, SAA1, SACK1B, SACK1C, SACK1F, SBSN, SCD5, SCPEP1, SDC1, SDCBP2, SDK2, SDR42E1, SDR9C7, SEC14L2, SEMA3D, SEMA3F, SEMA4A, SEMA4B, SEMA6D, SERPINA11, SERPINB11, SERPINB13, SERPINB2, SERPINB3, SERPINB4, SERPINB5, SERPINB7, SERPINB8, SERPINE2, SESN3, SFN, SGK1, SH2D5, SH3BP1, SH3GL3, SH3RF2, SHC4, SHISA2, SHISA6, SIAH2, SLC10A6, SLC13A5, SLC1A4, SLC20A2, SLC25A28, SLC28A3, SLC2A1, SLC2A9, SLC37A2, SLC38A11, SLC38A2, SLC38A4, SLC39A2, SLC47A2, SLC4A11, SLC52A1, SLC52A3, SLC5A12, SLC6A11, SLC6A2, SLC6A8, SLC7A4, SLC7A8, SLC9A2, SLC9A3, SLC9A4, SLC9A9, SLCO1A2, SLCO3A1, SLCO4A1, SLITRK6, SLURP1, SMO, SNAI2, SNAPC1, SNCA, SNX31, SOCS2, SOST, SOSTDC1, SOWAHC, SOX15, SOX2, SOX21, SOX7, SOX9, SPINK5, SPINK6, SPINK7, SPRR1A, SPRR1B, SPRR2A, SPRR2D, SPRR2E, SPRR2F, SPRR2G, SPRR3, SRRM3, ST6GALNAC2, STAR, STARD5, STON2, SULF2, SULT1E1, SULT2B1, SUSD4, SYNGR1, SYPL1, TACSTD2, TAS2R38, TBC1D2, TBX1, TCAF2, TCHH, TENM2, TENM4, TENT5B, TESK2, TFAP2A, TFAP2C, TG, TGFA, TGM1, TGM5, THBD, THSD1, THSD7B, TINAGL1, TINCR, TLCD3A, TLE4, TLL2, TM4SF19, TMBIM1, TMCC2, TMEM117, TMEM154, TMEM158, TMEM40, TMEM45A, TMEM79, TMPRSS11A, TMPRSS11D, TMPRSS11E, TMPRSS11F, TMPRSS4, TMTC1, TNFRSF18, TNFSF10, TNFSF18, TNNT3, TNS4, TP53AIP1, TP63, TP73, TPBG, TPD52L1, TPM4, TPRG1, TPST1, TPST2, TRAF3IP2, TRIM29, TRIM7, TRPV4, TRPV6, TSLP, TSPAN18, TSPAN9, TTC22, TTLL12, TUBA4A, TUBB6, TYSND1, UAP1L1, UCN2, UGT1A1, UGT1A7, UGT2B17, ULBP2, ULBP3, UPK1B, UPK3B, USH1G, UST, VANGL2, VAV3, VGLL1, VIT, VSNL1, VTCN1, WDR72, WFDC12, WFDC5, WNT10A, WNT11, WNT2B, WNT3A, WNT4, WNT5A, WNT7A, WNT7B, WNT9A, WSCD2, XG, XXYLT1, YBX3, ZBTB7C, ZC3H12A, ZIC2, ZIC5, ZNF185, ZNF365, ZNF385A, ZNF488, ZNF703, ZNF750
Column: 13062_2025_598_MOESM2_ESM.xlsx-Table_S8-clst_8

Genes (699): AARSD1, ABCA10, ABCA5, ABCA7, ABCB6, ABCD4, ABTB1, ACADVL, ACAP3, ACCS, ACP6, ACSF3, ADAMTS13, ADAT2, ADH4, ADHFE1, AGAP4, AGAP9, AGBL3, AIFM3, ALG13, ALG1L2, ALKBH6, ALS2CL, AMY2B, ANKDD1A, ANKMY1, ANKRD10, ANKRD18A, ANKRD24, ANKRD36, ANKRD36B, ANKRD36C, ANKS3, ANKZF1, ANO9, AP1G2, AP4B1, APBB3, APOA1, APOM, ARGLU1, ARHGAP33, ARHGEF1, ARMC12, ASB16, ASIC3, ASNS, ASPDH, ATAD3B, ATAT1, ATF7IP2, ATG16L2, ATG4B, ATG9B, ATP2A1, ATP6V1C2, AURKC, AVIL, BCS1L, BET1, BGLAP, BHMT, BIVM, BORCS8, BRICD5, C15orf62, C19orf18, C1orf159, C20orf204, C20orf96, C2orf92, C3orf62, C5orf63, C8G, CACNA1F, CACNB1, CACNB2, CALCOCO1, CALML6, CAPN10, CAPN12, CAPN3, CAPRIN2, CARF, CATSPER2, CATSPERE, CCDC14, CCDC154, CCDC159, CCDC188, CCDC191, CCDC194, CCDC24, CCDC57, CCDC61, CCDC66, CCDC9B, CCER2, CCNL1, CCNL2, CDK10, CDK20, CDK5RAP3, CDNF, CENATAC, CENPT, CEP43, CEP95, CES4A, CFAP298, CFAP410, CFAP44, CHMP4A, CHTOP, CIMAP1B, CIRBP, CLASRP, CLCNKA, CLDN12, CLDN15, CLDND2, CLHC1, CLK1, CLK2, CLK4, CNPY2, CNTD1, COL11A2, COL27A1, COL9A2, COQ10A, CPNE7, CREBZF, CRELD1, CRHR2, CRIP3, CRYGS, CSAD, CYP2C8, CYP2C9, CYP2D6, CYP2E1, CYP2R1, CYP4Z1, D2HGDH, DCAF8, DCST1, DCST2, DDTL, DDX17, DDX39B, DDX47, DDX5, DEF8, DFFB, DHPS, DHRS1, DMAP1, DMPK, DMTF1, DNAH1, DNAH14, DNASE1, DNASE1L2, DNHD1, DOC2A, DRC4, DUSP28, DXO, DYNLT2, EBLN2, ECHDC2, EFCAB13, EFCAB7, EGLN2, EIF4A1, ELMOD3, EME2, ENDOV, ENGASE, ENKD1, ENO3, ENOSF1, ERICH1, ERMARD, ERVK3-1, EXOG, EZH1, FAM133B, FAM153A, FAM193B, FAM221A, FAM227A, FAM229A, FAM24B, FBXL8, FBXO25, FBXO44, FCHSD1, FCSK, FHIP2B, FLRT1, FNBP4, FRS3, FYRD1, GABBR1, GABPB2, GABRR2, GALT, GARIN1A, GATAD1, GATD1, GCNA, GCSH, GGA1, GIGYF1, GIPR, GLYCTK, GNB3, GNRH1, GNRH2, GOLGA6L9, GOLGA8A, GOLGA8B, GPCPD1, GPHA2, GPHRB, GPR17, GPT, GREP1, GRIK1, GSDMB, GTF2IRD2B, GTPBP10, GUCA1B, GVQW3, HCN3, HDAC8, HEMK1, HESX1, HEXD, HEXIM2, HGFAC, HMGN3, HNRNPDL, HNRNPH1, HPX, HSF4, IDUA, IFITM10, IFITM5, IFRD1, IFT27, IFT80, IGSF9B, IKBKB, IL11RA, INCA1, ING5, INO80B, INO80E, INSL6, INSYN2A, INTS6L, IP6K2, IQCN, IRF3, IRF9, ITGB1BP2, IZUMO4, JMJD7-PLA2G4B, KANTR, KAT2A, KATNAL2, KCNAB3, KCNC3, KCNIP2, KCNIP3, KCNMB3, KCTD13, KHDC4, KLC1, KLHDC4, KLHL17, KMT5C, KRABD4, KRIT1, KRTAP5-9, KRTCAP2, L3HYPDH, L3MBTL1, LASP1NB, LBHD1, LBX2, LCAT, LCN12, LEAP2, LENG8, LETMD1, LHB, LHFPL5, LIME1, LMBR1L, LMNTD2, LPIN3, LRCOL1, LRP2BP, LRRC39, LRRC56, LRRC69, LRRTM2, LSM8, LTB4R2, LUC7L, LUC7L3, LY6G5B, LYG1, LYRM9, MAMDC4, MAN2C1, MAP3K12, MAPK15, MAPK8IP3, MASP2, MAT2A, MATCAP1, MC1R, MDM4, MEGF6, METTL17, METTL22, METTL3, MIB2, MICALL2, MISFA, MITD1, MLXIPL, MNMIP1, MOK, MPP3, MPZ, MRNIP, MRPL38, MRPL46, MRPS25, MSANTD2, MSH5, MSS51, MST1, MTERF2, MTG1, MTHFD2L, MTHFSD, MXD3, MYH3, MYH7B, MYL5, MYO15B, MYO18A, MYSM1, MZF1, N4BP2L2, NADSYN1, NAPB, NBEAL2, NBPF11, NBPF12, NDUFA13, NDUFV2, NEIL1, NEK8, NFATC2IP, NFATC4, NFKBID, NFKBIZ, NIPSNAP3B, NISCH, NKTR, NME2, NNAT, NOL12, NOL3, NOXA1, NOXRED1, NPDC1, NPEPL1, NPHP3, NPIPA1, NPIPA5, NPIPB11, NPIPB15, NPIPB2, NPIPB4, NR2C1, NR6A1, NRBP2, NRIP2, NSMCE4A, NSUN6, NTN5, NUDT13, OBSCN, OFD1, OGT, ORMDL1, OSBPL7, OSGEP, OTUD3, OVCH2, PABPC1L, PABPN1, PAM16, PAN2, PAQR6, PARP6, PASK, PAXBP1, PBX4, PCED1A, PCGF3, PCP2, PCSK4, PDCD6, PDZK1, PET100, PEX1, PFDN5, PFN4, PGGHG, PGS1, PHKG1, PHKG2, PHYKPL, PICK1, PIDD1, PIGL, PILRB, PJVK, PLA2G6, PLIN4, PNISR, PNKP, PNMA3, PNPLA7, POLG2, POLL, POLM, POU5F1, PPOX, PPP1R12C, PPP1R3E, PRCD, PRH2, PRKRIP1, PROCA1, PRPF3, PRPF38B, PRPF39, PRR4, PRRT2, PSMG4, PTBP2, PTCH2, PTOV1, QTGAL, RAB24, RAB26, RAB41, RAB4B, RABGGTB, RABL2A, RAD52, RALGDS, RAPSN, RASL10A, RBFA, RBM25, RBM33, RBM39, RBM4, RBM48, RBM5, RBM6, RDH13, REC8, REM2, RGS11, RHBG, RHOXF1, RHPN1, RIC3, RIMKLB, RNASEK, RNF112, RNF207, RNF224, RNF25, RNPC3, RPAIN, RPL36A, RPP21, RPS10, RPS17, RPS6KL1, RSAD1, RSKR, RSRP1, RWDD3, S100A1, SALL4, SAPCD1, SAT1, SCART1, SCN8A, SCNN1D, SCO2, SCRN2, SCX, SDR39U1, SEC31B, SERHL2, SETD4, SETD6, SFI1, SGSM2, SH2B1, SIRAL2, SIRT3, SLC13A4, SLC16A11, SLC16A8, SLC22A15, SLC25A27, SLC25A29, SLC25A34, SLC25A41, SLC26A1, SLC26A6, SLC2A11, SLC34A3, SLC6A16, SLC9A5, SMPX, SNRNP70, SPACA6, SPATA25, SPG7, SPMIP1, SPTBN5, SRPK3, SRRM5, SRSF11, SRSF5, SRSF6, SS18L1, STK25, STK36, STPG3, STRADA, STX16, STX1B, SUGP2, SYCE1L, SYCE2, SYCP2, SYCP2L, SYTL1, TAC4, TAF10, TAF1C, TAF1D, TARBP1, TAS2R14, TAS2R19, TAS2R20, TAS2R31, TAS2R5, TBC1D3L, TBX19, TCAP, TCF25, TEPSIN, TEX52, TFAP2E, THBS3, THOC1, TIA1, TMCO6, TMEM178A, TMEM234, TMEM240, TMEM74B, TMEM80, TMEM86B, TMEM91, TMOD4, TMPRSS5, TNFRSF25, TNNT2, TOMM5, TOP6BL, TRA2A, TRAF5, TRIM17, TRIM3, TRIM41, TRIM46, TRIM52, TRIM66, TRMT10B, TRMT13, TRPV1, TSPOAP1, TSPYL2, TSSK4, TTC14, TTC32, TTLL3, TUBB3, TUBG2, TUBGCP6, TVP23C, U2AF1L4, UBAP1L, UBE2V1, UBXN11, UCKL1, UCN, UCP3, USP49, UVSSA, VAMP1, VCPKMT, VEGFA, VMAC, VMP1, VN1R1, VPS33B, VPS50, VPS9D1, WASHC1, WBP1, WDR27, WDR45, WDR73, WDR90, WDR97, WFIKKN1, WNK4, WSB1, YJEFN3, ZBED11, ZBED5, ZBTB25, ZBTB48, ZCWPW1, ZDHHC11, ZDHHC11B, ZFYVE27, ZGLP1, ZGPAT, ZMAT1, ZMYM6, ZNF10, ZNF117, ZNF169, ZNF195, ZNF224, ZNF251, ZNF26, ZNF266, ZNF276, ZNF280D, ZNF300, ZNF333, ZNF334, ZNF337, ZNF354A, ZNF354B, ZNF404, ZNF444, ZNF512, ZNF514, ZNF546, ZNF596, ZNF655, ZNF662, ZNF684, ZNF692, ZNF700, ZNF785, ZNF789, ZNF814, ZNF846, ZNF862, ZRANB2, ZRSR2, ZSCAN9
Column: 13062_2025_598_MOESM2_ESM.xlsx-Table_S8-clst_9

Genes (98): AIG1, AIP, ALG8, ANAPC15, ARL2, ATG5, ATP5MG, BAD, BANF1, BRMS1, CCNC, CD164, CD24, CFL1, CHLSN, CIB1, COA4, COX8A, CWC15, DNAJC4, DRAP1, DYNLT1, FAM89B, FIBP, GINM1, GTF2H5, HEBP2, IFT46, KATNA1, LAMTOR1, LYRM2, MACROD1, MED19, MRPL16, MRPL18, MRPL49, MTRES1, NDUFC2, NDUFS3, NDUFS8, NT5DC1, NUDT22, NUS1, OTUB1, PCMT1, PDCD2, PEX3, PEX7, POLR2G, PPIL4, PPP1CA, PPP1R14B, PRDX5, PSMB1, QRSL1, RAB1B, RAB32, RARS2, RCE1, RHOD, RNASEH2C, RPS6KB2, RWDD1, SAC3D1, SDF2L1, SDHAF2, SDHD, SELENOH, SF3B5, SFT2D1, SMPD2, SNX3, SPCS2, STX5, TCP1, TFB1M, TIMM10, TIMM8B, TMEM126A, TMEM126B, TMEM134, TMEM179B, TMEM218, TMEM223, TMEM242, TMEM258, TMEM54, TRMT112, TRPT1, TTC9C, UBXN1, UQCC3, VTA1, WTAP, YIF1A, ZFPL1, ZNHIT2, ZNRD2
Column: 13062_2025_598_MOESM2_ESM.xlsx-Table_S8-clst_10

Genes (233): ACYP2, ALKBH7, AMZ2, ANAPC11, ARL16, ARMC6, ASPSCR1, ATG4D, ATP5F1D, ATP5PD, ATP6AP1, ATRAID, AUP1, BABAM1, BCAP31, BOLA2B, C17orf58, C19orf53, CBX8, CCDC124, CCDC137, CCDC85B, CD320, CENPX, CEP131, CERS4, CFAP36, CHCHD10, CHCHD5, CHMP6, CISD3, CLPP, COA3, COMMD1, COMMD4, COMTD1, COPE, COPRS, COPS9, COX11, COX5B, COX7A2, COX7A2L, COX7B, CSNK1D, CYBC1, DCXR, DDA1, DDX49, DNASE1L1, DNASE2, DNPH1, DPM3, DPY30, DUS1L, ECSIT, EIF3G, ELOF1, EMC6, EMD, EOLA1, F8A1, FAAP100, FAM174C, FAM241B, FAM32A, FAM3A, FAM50A, FARSA, FBXW9, FKBP1B, FKBP8, G6PC3, GADD45GIP1, GALK1, GAMT, GCDH, GEMIN6, GET3, GIPC1, GPS1, GPX4, GSTP1, HACL2, HSD17B10, IAH1, IDH3G, IFT20, KEAP1, KRTCAP3, KXD1, LAGE3, LAPTM4A, LRRC45, LSM4, LSM7, MCRIP1, MDK, METTL23, METTL2A, MGST2, MICOS13, MIF4GD, MLX, MPV17, MPV17L2, MRPL10, MRPL12, MRPL17, MRPL23, MRPL27, MRPL33, MRPL34, MRPL4, MRPL45, MRPL54, MRPL57, MRPL58, MRPS23, MRPS7, MTLN, MVB12A, MYDGF, MYL6, MZT2B, NAA10, NAA38, NAGLU, NANOS3, NARF, NAT9, NDUFA1, NDUFB11, NDUFB7, NFU1, NOTUM, NR2C2AP, NT5C, NT5C3B, NUDT18, NUDT8, OAZ1, OGFOD3, OST4, OXLD1, PCGF1, PCYT2, PDZD11, PEX39, PGLS, PHB1, PIN1, POLDIP2, PQBP1, PRADC1, PRDX2, PRDX4, PSMB3, PSMC5, PYCR1, RAB34, RAB3A, RAB5C, RAD23A, RECQL5, REX1BD, RFNG, RFXANK, RHOC, RHOT1, RNF113A, RNF181, RNFT1, ROMO1, RPS15, RPS28, RRP9, RTL8A, SCAND1, SDF2, SDHAF4, SELENOM, SERF2, SGSH, SIRT7, SLC10A3, SLC25A10, SLC26A11, SLC29A4, SLC35B1, SLC38A10, SMIM29, SMIM7, SNX11, SNX17, SPR, STX10, SUCLG1, SYNGR2, TACO1, TECR, TIMM13, TIMM17B, TIMM29, TIMM44, TLCD1, TMC6, TMED1, TMEM101, TMEM141, TMEM161A, TMEM187, TMSB10, TRAF4, TRAPPC6A, TRIR, TSEN54, TSPAN10, TSPO, TXNDC17, UBA52, UBL4A, UBL5, UQCR11, UQCRC1, USE1, UXT, VMA12, VPS25, YIPF2, ZNF32, ZNF511, ZNHIT3
Column: 13062_2025_598_MOESM2_ESM.xlsx-Table_S8-clst_11

Genes (571): ACAN, ACTA2, ACTG2, ACTN1, ADAM12, ADAM33, ADAMTS10, ADAMTS12, ADAMTS14, ADAMTS15, ADAMTS16, ADAMTS2, ADAMTS4, ADAMTS5, ADAMTS7, ADAMTSL2, ADARB1, ADGRA2, AEBP1, AFAP1L2, AGPAT4, AKAP12, ALDH1A3, ALDH1B1, ALDH1L2, ALPK2, AMPH, ANGPT2, ANGPTL2, ANKH, ANO1, ANO4, ANTXR1, AOC3, APBB2, APCDD1, APCDD1L, APELA, ARHGEF40, ARSI, ASPHD2, ASPN, ATP8B2, AVPR1A, BASP1, BDKRB2, BGN, BICC1, BMERB1, BMP1, BMP8A, BNC2, BOC, BTBD19, C14orf132, C1QTNF1, C1QTNF3, C1QTNF6, C1R, C3orf80, C5orf46, C8orf88, CACNA1C, CALD1, CALHM5, CALU, CAVIN1, CAVIN3, CCDC184, CCDC3, CCDC8, CCDC80, CCL11, CCN1, CCN2, CCN4, CD200, CD248, CDC42EP5, CDH11, CDH2, CDK14, CEMIP, CERCAM, CHN1, CHRNE, CHSY3, CILP, CILP2, CLDN11, CLDN14, CLEC11A, CLIC4, CLIP3, CLMP, CLSTN2, CMKLR2, CNIH3, CNN1, COL10A1, COL11A1, COL12A1, COL13A1, COL14A1, COL15A1, COL16A1, COL18A1, COL1A1, COL1A2, COL22A1, COL23A1, COL3A1, COL4A1, COL4A2, COL5A1, COL5A2, COL5A3, COL6A1, COL6A2, COL6A3, COL8A1, COL8A2, COMP, CORIN, COX7A1, CPE, CPXM1, CRABP2, CRISPLD2, CSDC2, CSGALNACT2, CSMD2, CSPG4, CSRP1, CST1, CST2, CST4, CTHRC1, CTSK, CYGB, CYP26B1, CYP27C1, CYS1, DACT1, DACT3, DCBLD1, DCHS1, DCLK2, DCN, DDR2, DIO2, DIO3, DISP3, DKK3, DPT, DPYSL3, DSE, ECM1, ECM2, EDIL3, EDNRA, EFEMP2, EGFLAM, EHD2, ELFN1, ELN, EMILIN1, ENOX1, ENPEP, ENPP1, EPHB2, EPYC, F2R, FAM131B, FAM180A, FAM20C, FAM43B, FAM78B, FAP, FBLIM1, FBLN1, FBLN2, FBN1, FBXL7, FBXO32, FERMT2, FGF1, FGFR1, FHL2, FHL3, FIBCD1, FIBIN, FILIP1L, FKBP10, FKBP14, FKBP7, FLNC, FLRT2, FMO1, FMOD, FN1, FNDC1, FNDC4, FOXC2, FOXL1, FSTL1, FSTL3, FXYD6, FZD1, GABRD, GALNT15, GALNT17, GAS1, GAS6, GASK1A, GFPT2, GGT5, GJA5, GLIS1, GLIS2, GLT8D2, GPC6, GPR176, GPR68, GPX8, GREM1, GRP, GSTM5, GUCY1B1, GXYLT2, HAPLN1, HAS1, HAS2, HEG1, HEPH, HHIPL1, HIC1, HMCN1, HRH1, HSPB7, HTR1B, HTRA1, HTRA3, IBSP, ID3, IGDCC4, IGFBP4, IGFBP5, IGFBP6, IGFBP7, IGFL2, IGLON5, IKBIP, IL11, ILDR2, INHBA, INSYN2B, IRAG1, IRS1, ISLR, ISLR2, ISM1, ITGA11, ITGA5, ITGAV, ITGB1, ITGBL1, ITM2C, JAM3, JPH2, KANK4, KCND2, KCND3, KCNF1, KCNJ12, KCNMB4, KIAA1755, KIF26B, KIRREL1, KLF10, KLHDC8A, KLHL38, KLK4, KRTAP2-3, LAMA2, LAMA4, LAMB1, LAMP5, LATS2, LBH, LGALS1, LIPG, LMCD1, LMOD1, LOX, LOXL1, LOXL2, LOXL3, LRP1, LRRC15, LRRC17, LRRC4C, LRRN4CL, LSAMP, LTBP1, LTBP2, LUM, LY6H, LZTS1, MAGEL2, MARVELD1, MATN3, MCAM, MCHR1, MEDAG, MEIS3, MFAP2, MFAP4, MFAP5, MFGE8, MGARP, MLC1, MMD, MME, MMP1, MMP11, MMP13, MMP14, MMP16, MMP2, MMP8, MRC2, MRGPRF, MSRB3, MSX2, MT2A, MXRA5, MXRA8, MYH11, MYL9, MYLK, MYO3B, NACAD, NAP1L3, NBL1, NDN, NEGR1, NETO1, NEXN, NHSL2, NID1, NID2, NKD1, NKD2, NKX3-2, NOX4, NPTX2, NRP2, NTM, NTNG2, NUAK1, NXPH3, ODAPH, OLFML1, OLFML2B, OMD, P3H1, P3H3, P4HA2, P4HA3, PALM, PAMR1, PAPPA, PARVA, PCDH18, PCDH7, PCDHB15, PCDHB4, PCDHGA9, PCDHGB7, PCDHGC3, PCOLCE, PCSK5, PDE5A, PDGFA, PDGFB, PDGFC, PDGFRA, PDGFRB, PDGFRL, PDLIM3, PDLIM7, PDPN, PDZRN3, PDZRN4, PEAK1, PHETA2, PHLDB1, PLA2G5, PLAT, PLAU, PLEK2, PLEKHA4, PLK2, PLN, PLPP4, PLPP7, PLPPR4, PLXDC1, PLXDC2, PLXNA4, PMEPA1, PNMA8A, PODN, PODNL1, POFUT4, POSTN, PPEF1, PPIC, PPP1R18, PRDM1, PRDM6, PRELP, PRICKLE1, PRICKLE2, PRKD1, PRKG1, PRPH2, PRR16, PRRX1, PRSS23, PSD, PTGER3, PTGS2, PTPRN, PXDC1, PXDN, PXDNL, RAB3IL1, RAI2, RARRES2, RASD2, RASGRF2, RCAN2, RCN3, RECK, RFLNA, RFLNB, RFTN2, RFX8, RGS16, RGS4, RIPOR3, ROR2, RUNX2, S1PR3, SAMD11, SCARF2, SCN2B, SCT, SDC2, SEMA3A, SEMA3C, SEMA5A, SEMA6B, SERPINE1, SERPINF1, SERPINH1, SFRP2, SFRP4, SGCB, SGCD, SGIP1, SH3PXD2B, SH3RF3, SHISAL1, SLC12A4, SLC16A2, SLC24A3, SLC2A10, SLC38A5, SLC45A1, SMIM3, SMOC2, SNAI1, SNX9, SPARC, SPECC1, SPOCD1, SPOCK1, SPON1, SPON2, SPRED3, SPSB1, SRPX, SRPX2, SSC5D, SSPN, ST6GALNAC5, STARD13, STEAP2, STMN2, STMN3, STRA6, SUGCT, SULF1, SUSD5, SVEP1, SYDE1, SYNC, SYNDIG1, TAFA5, TAGLN, TBX5, TCEAL7, TDO2, TENM3, TGFB1, TGFB1I1, TGFB2, TGFB3, TGFBI, THBS1, THBS2, THY1, TIMP2, TIMP3, TMEM169, TMEM200A, TMEM200B, TMEM26, TMEM35A, TMEM47, TNC, TNFAIP6, TNFRSF19, TNFSF11, TNFSF4, TPM1, TPM2, TRIL, TSHZ3, TSPAN11, TSPAN2, TUBA1A, TWIST1, TWIST2, UACA, UBE2QL1, UNC5B, UNC5C, VAT1L, VCAN, VEGFC, VGLL3, VSTM4, WBP1L, WFDC1, WNT2, XIRP1, XYLT1, ZBTB47, ZCCHC24, ZEB1, ZFP92, ZFPM2, ZNF423, ZNF469, ZNF503, ZNF521, ZYX
Column: 13062_2025_598_MOESM2_ESM.xlsx-Table_S8-clst_12

Genes (121): AKR7A3, ANXA13, APLP1, APOA2, ARL14, ASCL1, ASXL3, BACE2, BPIFB4, BTBD16, C2orf72, CA6, CABP7, CALCA, CALCB, CALY, CCK, CDH17, CDHR2, CDHR5, CDK5R2, CHGA, CHGB, CHRNA9, CHRNB2, CIDEC, CLRN3, COL25A1, CPS1, CRYBA2, CTNND2, DDC, DLL3, F7, FGA, FGB, FGL1, FOXI1, GALNTL6, GJC3, GPR35, GUCY2C, HEPACAM2, HNF4A, IGFBP1, IHH, IL17C, INHA, INSM1, KCNH6, KIF5C, KLK11, KLK12, KLK14, LRFN2, LRRC66, MARCHF4, MTMR7, MUC13, MYO1A, MYT1, NCAM1, NPAS3, NPC1L1, NR1I2, OBP2A, OPRD1, PAH, PAK3, PCSK1, PDE10A, PERCC1, PHYHIPL, POU2AF2, POU2F3, PPARGC1A, PPM1E, PROC, PTPRR, RET, RIMBP2, RNF183, RTBDN, RUNDC3A, SCG2, SCG3, SCN3A, SEC11C, SERPINA4, SLC14A2, SLC16A14, SLC35D3, SLC38A3, SLC38A8, SLC39A5, SLC7A2, SLC7A9, SLC8A2, SMIM24, SMOC1, SNAP25, SPTBN4, STUM, SYP, SYT13, TBX10, TF, TFF1, TFF2, THPO, TMEM151A, TRIM15, TRPM5, UGT2B4, UGT2B7, UMODL1, UNC13A, USH1C, VGF, VIL1, ZMAT4
Column: 13062_2025_598_MOESM2_ESM.xlsx-Table_S8-clst_13

Genes (77): ABHD11, ADCK2, AIMP1, ALKBH4, ANAPC10, AP1AR, AP1S1, AP4M1, ARF5, ARLN, ARMC10, ARPC1A, ATP5MF, ATP6V1F, BAIAP2L1, BCL7B, BPGM, BRI3, BUD23, BUD31, CAPZA2, CBLL1, CDK5, CISD2, COG5, COPS4, COPS6, DNAJC30, EIF4E, FAM185A, FIS1, GATB, GNB2, HADH, HBP1, IFT22, IMMP2L, INTS12, LAMTOR3, LAMTOR4, METTL27, METTL2B, MOSPD3, MRPL1, MRPS33, NDUFA5, NDUFB2, OSTC, PDAP1, PMPCB, PNPLA8, POLR2J, POP7, POR, PPA2, PPP1R35, RAP1GDS1, RHBDD2, RHEB, RINT1, SAMTOR, SCOC, SMIM30, SRPK2, STYXL1, TBL2, TES, THAP5, TIFA, TMEM120A, TMEM209, TMEM60, TRMT10A, UBE2D3, UFSP1, ZNF277, ZNHIT1
Column: 13062_2025_598_MOESM2_ESM.xlsx-Table_S8-clst_14

Genes (175): ACTB, ADPRS, AGRN, AGTRAP, AHCYL1, AIRIM, AK2, AKR1A1, AKR7A2, ALG14, ALG6, ARHGEF16, ATAD3A, ATP5IF1, ATP5PB, ATP6V0B, AURKAIP1, B3GALT6, BCAR3, BCAS2, BCL10, BTF3L4, C1orf122, C1orf52, CAMTA1, CAPZA1, CAPZB, CASP9, CDC42, CDK11B, CKB, CNKSR1, CNPPD1, COMMD9, CPLANE2, CPTP, CSDE1, CTDSP1, CTNNBIP1, DBT, DDOST, DDX20, DNAJB2, DNAJC8, DPH5, DR1, DRAM2, DVL1, EBNA1BP2, EFHD2, EIF2B3, EIF3I, ELOVL1, ERI3, EXO5, EXTL2, FAAP20, FBXO2, FPGT, GMPPA, GNAI3, GNG12, GNG5, GNL2, GPATCH3, GTF2B, HECTD3, HMGN2, HS2ST1, IFT25, IFT52, INTS11, IQCC, KDF1, KIAA2013, KRT81, KTI12, KYAT3, LAMTOR5, LRRC40, LRRC47, LSM10, LYPLA2, MAP7D1, MECR, MED18, MED8, MIIP, MMACHC, MRPL20, MRPS15, MTF2, MTFR1L, MUL1, NADK, NDUFS5, NOC2L, NRAS, NUDC, PANK4, PARK7, PARS2, PEF1, PEX10, PEX14, POMGNT1, PPCS, PPIE, PPP1R7, PPP1R8, PPT1, PRPF38A, PRXL2B, PSMA5, PSMD13, PUSL1, PWWP2B, RER1, RETREG2, RNF11, RNPEPL1, RPA2, RPAP2, RRAGC, RRAS, RSBN1, RTCA, SARS1, SDF4, SDHB, SELENOF, SERINC2, SERTAD1, SF3A3, SH3BGRL3, SIKE1, SLC66A1, SMIM12, SNRNP40, SNX7, SSU72, ST7L, STK16, STXBP3, SVBP, SZRD1, TAF12, TAF13, THAP3, TM2D1, TMEM167B, TMEM222, TMEM50A, TMEM52, TNFRSF12A, TOE1, TP53RK, TPRG1L, TRAPPC3, TRNAU1AP, TSLIG1, TXNDC12, UBE2J2, UROD, USP33, UTP11, VAMP3, WARS2, WRAP73, YRDC, ZBTB17, ZCCHC17, ZFAND2B, ZNF691, ZZZ3
Column: 13062_2025_598_MOESM2_ESM.xlsx-Table_S8-clst_15

Genes (343): A2M, AARD, ABCA8, ABCC9, ACADL, ACE, ACKR1, ACVRL1, ADAMTS8, ADAMTS9, ADAMTSL3, ADCY4, ADGRL4, ADH1B, ADRB1, AFAP1L1, AFF3, AGTR1, ALKAL2, ANGPT1, APBB1, APLN, APLNR, APOLD1, AR, ARC, ARHGAP6, ARHGEF15, ARHGEF17, ATP1A2, ATP1B2, AVPR2, AXIN2, B4GAT1, BCL6B, BMP2, BMP6, BMPER, BMX, BTG2, BTNL9, C11orf96, C13orf46, C1QTNF7, C7, CA3, CA4, CAB39L, CACNA1H, CALCRL, CAPN6, CAV1, CAVIN2, CBLN4, CCDC102B, CCDC92, CCM2L, CD34, CD81, CD93, CDH5, CDH6, CDKN1C, CHRDL2, CLDN5, CLEC14A, CLEC3B, CLIC5, CNTN3, CNTN4, CNTN6, COL21A1, CORO2B, COX4I2, CSGALNACT1, CTSF, CYBRD1, CYP39A1, CYTH3, CYYR1, DENND2A, DES, DIPK2B, DIXDC1, DKK2, DLL4, EBF1, ECSCR, EDA2R, EDN1, EDNRB, EMCN, EMP2, ENG, ENTREP2, EPAS1, ERG, ESAM, ESM1, EXOC3L1, EXOC3L2, F10, F11, F2RL3, FABP4, FAM107A, FAM110D, FAM124B, FAM13C, FAM162B, FAM167B, FBLN5, FCN3, FGFR4, FHL1, FHL5, FLT1, FLT4, FOXF1, FOXS1, FRY, FZD4, GADD45B, GALNT16, GATA2, GATA5, GCOM1, GDF10, GEM, GFRA1, GIPC3, GJA4, GJC2, GLP1R, GNG11, GPER1, GPIHBP1, GPM6A, GPR20, GPR4, GRIA1, GRID1, GRK5, GUCY1A2, HBA2, HEYL, HHIP, HIGD1B, HMGCLL1, HOXA5, HPSE2, HRC, HSPA12B, HSPB6, HSPB8, HYAL1, ID4, IL33, INAFM2, INHBB, INMT, ITGA1, ITGA10, ITGA7, ITGA8, ITGA9, ITIH5, ITLN2, JAM2, JCAD, KANK2, KANK3, KCNA5, KCNE4, KCNJ8, KCNK17, KCNK3, KDR, KL, KLF2, LAMB2, LAMC3, LDB2, LEFTY2, LEPR, LGI4, LHFPL6, LIMS2, LPL, LRRC32, LRRC4B, LURAP1L, LYVE1, MAMDC2, MASP1, MEOX2, MGP, MMRN1, MMRN2, MOCS1, MYCT1, MYO7B, MYOCD, MYZAP, NATD1, NCALD, NECAB1, NEDD9, NES, NOG, NOS3, NOTCH4, NOVA2, NPR1, NR2F1, NR5A2, OGN, OSR1, PALMD, PCDH12, PCDH17, PDE1C, PDE2A, PDE3A, PDE7B, PDK4, PEAR1, PECAM1, PGM5, PID1, PIEZO2, PINK1, PIP5K1B, PKNOX2, PLAC9, PLCXD3, PLPP3, PLVAP, PODXL, PPP1R14A, PREX2, PRG4, PRND, PROS1, PRSS35, PRX, PTCHD4, PTH1R, PTPN21, PTPRB, PTPRM, RAMP2, RAMP3, RASIP1, RASL12, RBMS3, RBP2, RERG, RETREG1, RGCC, RGS5, RGS7BP, RHOBTB1, RHOJ, ROBO4, RSPO1, RSPO2, RSPO4, RTN4RL1, RUNX1T1, RXFP1, RXRG, S1PR1, SAMD14, SCARA5, SCN4B, SCN7A, SCUBE1, SCUBE2, SEMA3G, SEPTIN4, SERTM2, SFRP5, SGCA, SH2D3C, SHROOM4, SIDT2, SLC14A1, SLC19A3, SLC27A1, SLC5A4, SLC5A9, SLC6A4, SLIT2, SLIT3, SMAD6, SMIM10, SMPD1, SMTNL2, SNPH, SNRK, SOD3, SORBS1, SOX17, SOX18, SPAAR, SPARCL1, SPRY1, SPRY4, SSTR1, ST6GALNAC3, ST8SIA6, SULT1C4, SYPL2, TAL1, TAMALIN, TBX2, TBX4, TBXA2R, TCF21, TEK, TIE1, TLL1, TM4SF18, TMEM100, TMEM130, TMEM204, TMEM220, TMEM255B, TMEM88, TNS1, TNS2, TNXB, TRIM71, TRPC6, TSC22D1, TYRP1, USHBP1, VEGFD, VWF, WIF1, WSCD1, ZBTB16
Column: 13062_2025_598_MOESM2_ESM.xlsx-Table_S8-clst_16

Genes (126): ABCB8, ACADS, AMDHD2, ANTKMT, ARFGAP1, ARFRP1, AXIN1, B3GALT4, B3GAT3, B4GALT7, BBC3, BCL2L1, BCL7C, CAPN15, CARHSP1, CCDC12, CCS, CHADL, CHMP1A, CHMP4B, CIAO3, CTU2, DDX41, DECR2, DNAJA3, DNAJC17, DUSP23, E4F1, ECI1, EEF2KMT, ELMO3, ELOB, FAHD1, FAM234A, FASTK, FBXL15, FLYWCH2, GFER, GUK1, H2AJ, HAGH, HAGHL, HCFC1R1, HM13, HMOX2, HPS6, JMJD8, JPT2, KRT8, LCMT1, LHPP, LMAN2, MCRIP2, METRN, METTL26, MGAT4B, MLST8, MMP24OS, MPG, MRPL28, MRPL55, MRPS34, MSRB1, MYL11, NAA60, NAA80, NAGPA, NDUFAB1, NDUFB10, NICOL1, NME3, NME4, NMRAL1, NPRL3, NPW, NR2F6, NSMCE1, NTHL1, NUBP2, NUDT16L1, OGFR, PGP, PIGQ, PLEKHH3, POLR2L, POLR3K, PPDPF, PPP4C, RAB40C, RABAC1, RABEP2, RHBDF1, RHBDL1, RHOT2, ROGDI, ROM1, RPUSD1, SLC2A4RG, SNRNP25, SNTA1, SPATA20, SPATA2L, STOML1, STUB1, STX1A, TBL3, TELO2, THOC6, TMED9, TMEM186, TMEM205, TMEM238, TMUB1, TRADD, TSPAN17, TSR3, TUFM, TUT1, UBALD1, UBE2I, UQCC4, WDR24, ZFYVE19, ZNF205, ZNF213, ZNF688
Column: 13062_2025_598_MOESM2_ESM.xlsx-Table_S8-clst_17

Genes (376): ABHD12B, ADH1C, ADH6, AGBL2, AK7, AK8, AK9, AKAP14, ALOX15, ANKFN1, ANKRD37, ANKRD45, ANKRD66, ANKUB1, APOBEC4, APOD, ARMC2, ARMC3, ARMH1, B9D2, BAIAP3, BBOF1, BCO2, BEND5, BEST4, BMPR1B, BPIFA1, BPIFB1, BPIFB2, C11orf16, C11orf97, C1orf87, C22orf15, C6, C6orf118, C6orf58, C7orf57, CABCOCO1, CACNG6, CAPS, CAPS2, CAPSL, CASQ2, CATSPERD, CC2D2A, CCDC146, CCDC148, CCDC157, CCDC160, CCDC17, CCDC170, CCDC181, CCDC187, CCDC33, CCDC40, CCDC60, CCDC74A, CCDC74B, CCDC78, CCDC81, CCDC89, CCNO, CD164L2, CDC20B, CDHR3, CDHR4, CEP126, CETN2, CFAP100, CFAP107, CFAP126, CFAP141, CFAP144, CFAP157, CFAP161, CFAP184, CFAP210, CFAP263, CFAP276, CFAP300, CFAP43, CFAP45, CFAP46, CFAP47, CFAP52, CFAP53, CFAP54, CFAP57, CFAP58, CFAP61, CFAP65, CFAP69, CFAP70, CFAP73, CFAP74, CFAP77, CFAP90, CFAP91, CFAP95, CFAP96, CHL1, CHST4, CHST6, CHST9, CIBAR2, CIMAP3, CIMIP1, CIMIP2B, CIMIP2C, CIMIP5, CLDN10, CLU, CLXN, CNGA4, COL28A1, CRISP2, CRISP3, CROCC2, CTXN1, CWH43, CYP1A1, CYP2A13, CYP2A6, CYP2F1, CYP4X1, DAW1, DCDC2B, DEGS2, DENND6B, DLEC1, DNAAF1, DNAAF11, DNAAF3, DNAAF6, DNAAF8, DNAH10, DNAH11, DNAH12, DNAH3, DNAH6, DNAH7, DNAH9, DNAI1, DNAI2, DNAI3, DNAI4, DNAI7, DNER, DRC1, DRC10, DRC12, DRC2, DRC3, DRC5, DRC7, DRD1, DSCAML1, DTHD1, DYDC2, DYNLRB2, DYNLT4, DYNLT5, ECRG4, ECT2L, EFCAB10, EFCAB12, EFCAB6, EFHB, EFHC1, EFHC2, ENKUR, EPHX2, ERBB4, ERICH3, ERICH5, EVA1C, FABP6, FAM174A, FAM181A, FAM216B, FAM229B, FAM3D, FAM81A, FAM81B, FANK1, FBXO15, FBXO36, FGF14, FHAD1, FLACC1, FNDC11, FOXJ1, FYB2, GAS2L2, GIPC2, GLB1L, GPR162, GRIN3B, GSTA2, GSTA3, HCN4, HOATZ, HSD17B13, HSD17B2, IFTAP, IL5RA, IQCH, IQCK, KCNH3, KCNRG, KIF19, KIF9, KLHL32, KRT40, LCA5L, LDB3, LDLRAD1, LGALS9C, LIAT1, LKAAEAR1, LRGUK, LRRC10B, LRRC18, LRRC23, LRRC34, LRRC43, LRRC46, LRRC71, LRRC73, LRRIQ1, LRTOMT, LTF, MAK, MAP3K19, MAP6, MARCHF10, MDH1B, MEIG1, MKX, MNS1, MORN2, MORN3, MORN5, MS4A8, MSMB, MUC15, MUC16, MUC5AC, MYCBPAP, NEK10, NEK5, NHLRC4, NME5, NME9, NPHP1, NWD1, ODAD1, ODAD2, ODAD3, ODAD4, OMG, OSBPL6, OSCP1, OXTR, PACRG, PHYHIP, PI16, PIERCE1, PIERCE2, PIH1D2, PIP, PLAAT2, PLAC8, PLEKHG7, PLEKHS1, PLPPR3, PPIL6, PPP1R1A, PPP1R36, PPP1R42, PROM1, PRR18, PRR29, PRRT3, PSCA, PTPRT, PZP, RAB36, RBM20, RBM24, RERGL, RFX2, RGS22, RIBC1, RIBC2, RIIAD1, ROPN1B, ROPN1L, RP1, RSPH1, RSPH14, RSPH4A, RSPH9, SAA4, SAMD15, SAXO2, SAXO4, SCGB1A1, SCGB2A1, SCGB3A1, SERPINA6, SERPINI2, SLC15A2, SLC22A4, SLC23A1, SLC4A8, SLC5A1, SLIT1, SLPI, SMIM5, SMPD3, SNTN, SPA17, SPACA9, SPAG1, SPAG17, SPAG6, SPAG8, SPATA17, SPATA18, SPATA6, SPEF1, SPEF2, SPMIP6, SRD5A2, STK33, STMND1, STOML3, STOX1, SYT8, TCP11, TEKT1, TEKT2, TEX26, TEX9, TFF3, TIGD4, TMEM212, TMEM231, TOGARAM2, TPPP3, TRMT9B, TSGA10, TSNAXIP1, TSPAN1, TSPAN19, TTC21A, TTC29, TTLL10, TTLL6, TTLL9, TUBA4B, ULK4, USP2, VILL, VWA3A, VWA3B, WDR38, WDR49, WDR93, ZBBX, ZG16B, ZMYND10, ZNF474, ZNF487, ZSCAN4
Column: 13062_2025_598_MOESM2_ESM.xlsx-Table_S8-clst_18

Paper: PMC11753169 (part 8 of 12)
